Paper: PMC9984634
Source: Rummagene, which extracts columns of genes from supplementary tables. Genes are given as human symbols even where the study used another organism, and not in the table's order.

Column: 11302_2022_Article_9874.nxml--Unnamed_0
Caption: this review. These purinergic receptors play critical functions in the prostate cancer microenvironment (Tables **1**)  The role of different purinoceptors in prostate cancerThe molecular mechanism of purinoceptors acting on prostate cancerP2X7P2X4P2X5StimulationP2YRP2Y1P2Y2 & P2Y11P2Y2
Genes (5): P2RX7, P2RX4, P2RX5, P2RY2, P2RY1
